Gene lists read by software from the paper's tables and supplementary files (Rummagene). Names were converted to human gene symbols, whatever the organism studied; row order is not kept.

Genes (21): BLK, CREB3L2, CYP21A2, HLA-A, HLA-B, IKZF3, KDM6B, KMT2C, LDLR, LMTK2, MAP3K4, MTAP, PIM1, PRDM14, PRDM9, PRSS8, STAT4, SULT1A1, TP53, TSHR, TYRO3
Column: crc-22-0492-s07.xlsx-BC3-Gene_Names; crc-22-0492-s07.xlsx-BC3-Gene_Names_1
Caption: profiling of PDXs and paired brain metastases tumors utilizing PDX samples from passage 2–3 (**Supplementary Fig. S7**)  PDX molecular profiling  Click here for additional data file

Genes (111): ADGRA2, AKAP9, AR, ARID1A, ARX, ASPSCR1, ATM, BRDT, BUB1, CCNE2, CDC20, CDK11A, CDK11B, CDK13, CHD6, CREBBP, CYP2D6, DACH1, DDR2, EGF, EHMT1, ELP3, EPHA8, EPHB6, ESR1, ETS2, FAT1, FOLH1, FOSL1, FOXG1, FOXO3, GATA3, GNAS, H3C2, HLA-A, HLA-B, HOXA11, HOXC13, IL10RA, IL12RB2, IL18RAP, IRS1, IRS2, JAK1, KDM5C, KDM6B, KHSRP, LRP1B, MAP4K1, MAPK1, MAPK15, MET, MGA, MLLT1, MSH3, MTAP, MTOR, NCOA1, NCOA3, NCOR1, NOTCH1, NOTCH3, NR3C2, PARP2, PARP4, PATZ1, PIK3CA, PIM1, PRDM13, PRDM6, PRDM9, PRSS1, PTPRC, RABEP1, RAD21, RAF1, RAP1GDS1, RHOT1, ROS1, RRM1, RYR1, RYR2, SDHA, SEM1, SETD1B, SH3GL1, SKIL, SLCO2B1, SMARCA1, SMCHD1, SOX8, SPEN, SPRY3, STAT1, SULT1A1, SYNE1, TAF1, TBP, TGFBR2, THPO, TMPRSS2, TNKS2, TPTE, TRIO, VCF1, WIF1, WNK1, XIRP2, YAP1, ZMYND8, ZNF384
Column: crc-22-0492-s07.xlsx-BC4-Gene_Names; crc-22-0492-s07.xlsx-BC4-Gene_Names_1
Caption: profiling of PDXs and paired brain metastases tumors utilizing PDX samples from passage 2–3 (**Supplementary Fig. S7**)  PDX molecular profiling  Click here for additional data file

Genes (7): ATM, ESR1, MET, MTOR, PIK3CA, RAF1, ROS1
Column: crc-22-0492-s07.xlsx-BC4-OncoKB_gene
Caption: profiling of PDXs and paired brain metastases tumors utilizing PDX samples from passage 2–3 (**Supplementary Fig. S7**)  PDX molecular profiling  Click here for additional data file

Genes (19): AR, CHD9, DIAPH1, ERBB2, KDM6B, LMTK1, MAP3K4, MLLT3, NF1, NOTCH4, PAX3, PEAR1, PIM1, POU5F1, RHOT1, SULT1A1, TENT5C, TP53, ZNF384
Column: crc-22-0492-s07.xlsx-BC6-Gene_Names; crc-22-0492-s07.xlsx-BC6-Gene_Names_1
Caption: profiling of PDXs and paired brain metastases tumors utilizing PDX samples from passage 2–3 (**Supplementary Fig. S7**)  PDX molecular profiling  Click here for additional data file

Genes (65): AR, ASCL5, ATR, BRD9, CCDC6, CEBPB, CECR2, CILK1, CREB3L4, CYP21A2, CYP2A6, CYP2D6, DNMT3A, EPHB6, EWSR1, FRS2, GATA3, HGF, HLA-A, HLA-B, HOXD10, IL17RB, KDM4A, KMT2A, KMT2C, LYL1, MAML3, MAP3K1, MN1, MNX1, NEK1, NEK7, NIPBL, NKX2-3, NKX3-2, NLRP1, NOTCH2NLA, NUTM2A, NUTM2F, NUTM2G, OR4F5, PARP4, PHOX2B, PIM1, PLCG2, POU5F1B, POU6F2, PRDM12, ROCK2, RUVBL1, RXRA, RYR2, SDHA, SETD2, SETDB1, SMARCA4, SOS2, SULT1A1, SYNE1, TP53, TPTE, TPTE2, VAV3, VEGFC, ZNF384
Column: crc-22-0492-s07.xlsx-BC9-Gene_Names; crc-22-0492-s07.xlsx-BC9-Gene_Names_1
Caption: profiling of PDXs and paired brain metastases tumors utilizing PDX samples from passage 2–3 (**Supplementary Fig. S7**)  PDX molecular profiling  Click here for additional data file

Genes (22): AR, EPHA5, FANCI, HLA-A, HLA-B, IFNLR1, INSR, KDM1A, KDM6B, MAP3K1, MAP3K4, MAST2, MNX1, NCOA3, NFATC3, NOTCH4, PRSS3, RYR2, SCN5A, SULT1A1, ZAP70, ZNF384
Column: crc-22-0492-s07.xlsx-BC11-Gene_Names; crc-22-0492-s07.xlsx-BC11-Gene_Names_1
Caption: profiling of PDXs and paired brain metastases tumors utilizing PDX samples from passage 2–3 (**Supplementary Fig. S7**)  PDX molecular profiling  Click here for additional data file

Genes (19): ADRB1, AR, BAZ1A, BDNF, DACH1, ETS2, HLA-B, IKZF1, KDM6B, MAP3K4, MAP3K5, MNX1, NUTM2F, PIM1, RAD54L, SULT1A1, TIE1, WNT6, ZNF384
Column: crc-22-0492-s07.xlsx-BC16-Gene_Names; crc-22-0492-s07.xlsx-BC16-Gene_Names_1
Caption: profiling of PDXs and paired brain metastases tumors utilizing PDX samples from passage 2–3 (**Supplementary Fig. S7**)  PDX molecular profiling  Click here for additional data file

Paper: PMC10284082
